Paper: PMC6739877
Gene lists read by software from the paper's tables and supplementary files (Rummagene). Names were converted to human gene symbols, whatever the organism studied; row order is not kept.

Column: elife-46681-supp5.xlsx-A_MNV_VPg_Proteomics_Overlaps-MNV_VPg_associated_proteins; elife-46681-supp5.xlsx-C_All_3_Datasets_Comparison-MNV_VPg_associated_proteins; elife-46681-supp1.xlsx-B_MNV_VPg_Compared_to_GFP-Gene_names
Caption: approaches allowed us to identify several host proteins that were common to all screens (**Supplementary file 5**)  Comparison of data obtained from three screens to identify host factors involved in the norovirus life cycle.(A) Comparison of the data obtained using MNV VPg-GFP trap with the MNV NS1/2 and NS4-FLAG tagged purifications. (B) Comparison of the data obtained using the CRISPR screen and the MNV NS1/2 and NS4-FLAG tagged purifications. (C) Comparison of the data obtained from all three screens
Genes (84): ALYREF, DDX1, DDX17, DDX5, EIF3A, EIF3B, EIF3D, EIF3E, EIF3F, EIF3G, EIF3H, EIF3I, EIF3J, EIF3K, EIF3L, EIF3M, EIF4A1, EIF4A2, EIF4E, EIF4G1, EIF4G3, ELAVL1, FXR1, G3BP1, G3BP2, HNRNPA3, HNRNPDL, HNRNPM, HNRNPR, IGF2BP1, IGF2BP3, ILF2, LARP1, LARP4, PABPC1, PABPC4, PUM1, RPL10, RPL10A, RPL11, RPL12, RPL13, RPL14, RPL15, RPL18, RPL18A, RPL21, RPL22, RPL24, RPL27, RPL27A, RPL28, RPL3, RPL30, RPL35A, RPL4, RPL5, RPL7, RPL7A, RPL8, RPL9, RPLP2, RPS11, RPS13, RPS14, RPS15A, RPS2, RPS23, RPS25, RPS3A, RPS4X, RPS6, RPS7, RPS8, RPS9, RTCB, RTRAF, SRSF1, SRSF3, SYNCRIP, TRA2A, UPF1, USP10, YBX1

Column: elife-46681-supp3.xlsx-E_Prev_identified_Host_Fact-Chung_et_al_2014
Caption: vesicle transport and fatty acid metabolism were significantly enriched (Figure 2—figure supplement 1 and **Supplementary file 3**)  Gene ontology and cross comparison analysis of the data obtained in Figure 2.(A) Gene ontology of the host proteins found to be enriched by both NS1/2 and NS4. (B) PANTHER overexpression analysis of host proteins found to be enriched by both NS1/2 and NS4. (C) Raw data used for PANTHER analysis shown in panel B. (D) Colour code for data shown in panel C. (E) List of host proteins identified in previous studies as having (potential) roles in the norovirus life cycle along with their degree of overlap with the host proteins identified using NS1/2 and NS4. (F) Gene ontology analysis of host proteins identified as binding to the MNV NS1/2 protein and enriched using GFP-tagged MNV VPg
Genes (24): ABCE1, ACTG1, DHX9, EIF3A, EIF3B, EIF3C, EIF3D, EIF3F, EIF3G, EIF3H, EIF3I, EIF3K, EIF3L, EIF3M, EIF4E, EIF4G1, IGF2BP1, LARP1, PABPC1, PABPC4, RPLP2, RPS12, RPS25, TUBB4B

Column: elife-46681-supp3.xlsx-E_Prev_identified_Host_Fact-Vashist_et_al_2012
Genes (44): ANXA1, CAPG, CCT2, CNOT1, DAZAP1, DDX39B, DDX5, DHX9, DIAPH1, EEF1G, EIF3B, ENO1, FASN, FUBP3, FUS, GNAI2, GNL3, HSP90AA1, HSP90AB1, KHSRP, KPNA3, LCP1, MYEF2, NCF1, NSUN2, PCBP1, PCBP2, PDCD6IP, PDIA6, PHAX, PHGDH, PLA2G4A, PRPF19, PTPN6, RPA1, RTN4, SSB, SYNCRIP, TLN1, TUBB, USP14, USP5, VARS1, YBX1

Column: elife-46681-supp3.xlsx-E_Prev_identified_Host_Fact-Unnamed_9
Genes (13): DAZAP1, DDX3X, DHX58, ENO1, FARSA, FUBP1, GAPDH, GPD1L, PABPC1, PKM, PTBP1, SSB, VAT1

Column: elife-46681-supp3.xlsx-E_Prev_identified_Host_Fact-Unnamed_10
Genes (8): CCT2, CCT4, CSNK2A1, CSNK2B, HNRNPK, PCBP1, PCBP2, YBX1

Column: elife-46681-supp3.xlsx-E_Prev_identified_Host_Fact-Unnamed_11
Genes (57): ANXA1, CAPG, CCT2, CCT4, CNOT1, CSNK2A1, CSNK2B, DAZAP1, DDX39B, DDX3X, DDX5, DHX58, DHX9, DIAPH1, EEF1G, EIF3B, ENO1, FARSA, FASN, FUBP1, FUBP3, FUS, GAPDH, GNAI2, GNL3, GPD1L, HSP90AA1, HSP90AB1, KHSRP, KPNA3, LCP1, MYEF2, NCF1, NSUN2, PABPC1, PCBP1, PCBP2, PDCD6IP, PDIA6, PHAX, PHGDH, PKM, PLA2G4A, PRPF19, PTBP1, PTPN6, RPA1, RTN4, SSB, SYNCRIP, TLN1, TUBB, USP14, USP5, VARS1, VAT1, YBX1

Column: elife-46681-supp1.xlsx-A_NV_VPg_Compared_to_GFP-Gene_names
Caption: three biological repeats. The raw values used to compute this figure are presented in **Supplementary file 1**  Raw data associated with Figure 1.(A) Log2 SILAC ratio of proteins identified in Norwalk virus (NV) VPg GFP Trap pull downs. The experimental details are provided in the Materials and methods. SILAC ratios were computed by comparing the ratio of the peptides for each protein in the GFP control pull down to that obtained with the NV-GFP fusion protein. As described in the text each experiment was performed in three independent conditions varying the label in each biological sample. M/L – medium vs light sample, H/L – heavy vs light labelled sample and M/L – medium vs light sample. (B) As described in panel A but as obtained using the MNV VPg-GFP fusion protein as the bait
Genes (84): ABCE1, CAPRIN1, DDX17, DDX21, DDX5, DHX9, EIF3A, EIF3E, EIF3L, EIF4A1, EIF4A3, EIF4G1, G3BP1, HNRNPA2B1, HNRNPD, HNRNPH1, HNRNPK, HNRNPM, HNRNPU, HSPA5, HSPA8, HSPA9, IGF2BP1, ILF3, NONO, NPM1, NUCLEOLIN, PABPC1, PABPC4, PARP1, PTBP1, RACK1, RCC2, RPL10A, RPL11, RPL12, RPL13, RPL14, RPL18, RPL18A, RPL22, RPL23, RPL23A, RPL24, RPL27, RPL27A, RPL3, RPL30, RPL35, RPL38, RPL4, RPL7, RPL7A, RPL8, RPS11, RPS12, RPS13, RPS15A, RPS17, RPS18, RPS19, RPS2, RPS20, RPS25, RPS28, RPS3, RPS3A, RPS4X, RPS6, RPS7, RPS8, RPS9, RPSA, SERBP1, SFPQ, SLC25A5, SLC25A6, SNRPD3, SRSF3, SRSF7, SYNCRIP, XRCC5, XRCC6, YBX1
